Source: Rummagene, which extracts columns of genes from supplementary tables. Genes are given as human symbols even where the study used another organism, and not in the table's order.

Genes (2206): A1BG, A1CF, AAK1, ABCA1, ABCA6, ABCB11, ABCB4, ABCC2, ABCC6, ABHD2, ABI1, ABL1, ABLIM1, ABLIM3, ABTB2, ABTB3, ACAA1, ACAA2, ACACA, ACAD11, ACADL, ACADM, ACADS, ACADSB, ACADVL, ACAT1, ACAT2, ACBD4, ACBD5, ACBD6, ACIN1, ACMSD, ACO1, ACOT12, ACOX2, ACSL4, ACSS3, ACTB, ACTG1, ACTN1, ACTN4, ACVR1, ACVR2A, ACYP2, ADAM10, ADAM2, ADAMTSL3, ADARB2, ADCY6, ADCY9, ADD1, ADD3, ADGRF5, ADGRG6, ADGRL2, ADGRL4, ADH4, ADH6, ADI1, ADIPOR2, ADK, ADRA1A, AFDN, AFF1, AFF3, AFF4, AFG1L, AFG2A, AFM, AFMID, AGAP1, AGBL2, AGBL3, AGFG1, AGFG2, AGL, AGMO, AGTR1, AGXT2, AHCY, AHR, AHSG, AIG1, AK3, AK4, AKAP13, AKAP9, ALAD, ALAS1, ALB, ALDH16A1, ALDH2, ALDH6A1, ALDH8A1, ALDH9A1, ALDOB, ALPK1, ALS2, AMACR, AMBRA1, AMPD2, AMT, ANAPC1, ANGPTL3, ANGPTL8, ANK3, ANKH, ANKIB1, ANKRD10, ANKRD12, ANKRD17, ANKRD28, ANKS1B, ANO6, ANP32B, ANTXR2, ANXA4, ANXA6, AOC1, AOPEP, AP2A2, AP3B1, APBB2, APC, APH1B, APLP2, APOA1, APOA2, APOA4, APOA5, APOB, APOC2, APOC3, APOE, APOF, APOH, APOM, APTX, AQP4, AQP9, AR, ARAP1, ARB2A, ARFGEF1, ARFGEF2, ARG1, ARHGAP10, ARHGAP12, ARHGAP21, ARHGAP26, ARHGAP29, ARHGAP35, ARHGAP42, ARHGAP5, ARHGEF10L, ARHGEF11, ARHGEF12, ARHGEF26, ARHGEF37, ARHGEF7, ARID1B, ARID2, ARID4B, ARIH1, ARL15, ARL6IP1, ARMC8, ARMH3, ARNT, ARSB, ARSG, ASAP1, ASCC1, ASCC3, ASCL1, ASGR2, ASH1L, ASPRV1, ASS1, ASTE1, ASXL1, ASXL2, ATAD2B, ATE1, ATF5, ATG5, ATG7, ATL2, ATOSA, ATP11A, ATP11C, ATP13A3, ATP2A2, ATP2B1, ATP5F1B, ATP5F1D, ATP5F1E, ATP5IF1, ATP5MC2, ATP5ME, ATP5MF, ATP5MJ, ATP5MK, ATP5PD, ATP7B, ATP8A1, ATP8B1, ATP9B, ATRN, ATRX, ATXN1, ATXN10, ATXN2, ATXN7, ATXN7L1, AUH, AUTS2, AVEN, B3GALT5, BABAM2, BAIAP2, BAIAP2L1, BAK1, BAZ2B, BBOX1, BBS4, BBS9, BBX, BCAS3, BCKDHB, BCL2, BCL2L13, BCL6, BCLAF1, BDH1, BIRC2, BIRC6, BLTP1, BLTP3B, BLVRB, BMPR2, BPTF, BRAF, BRD10, BRD2, BRD4, BRF1, BRI3, BRWD1, BTBD7, BTRC, C1R, C1S, C2CD5, C3, C4A, C8B, CA3, CA5A, CAAP1, CACNB2, CADPS2, CALCRL, CALD1, CALM1, CALM2, CALML4, CALR, CAMK1D, CAMK2A, CAMK2D, CAMK2N1, CAMKMT, CANX, CARMIL1, CASK, CAST, CAT, CBLB, CCAR1, CCDC125, CCDC149, CCDC18, CCDC47, CCDC50, CCDC6, CCDC61, CCDC80, CCDC81, CCDC91, CCDC93, CCL16, CCM2, CCNL1, CCNT2, CCS, CCSER1, CD14, CD164, CD247, CD44, CD74, CD81, CDC14A, CDC42BPA, CDC42BPB, CDC42SE2, CDH13, CDH2, CDIN1, CDK12, CDK13, CDK18, CDK6, CDKAL1, CELF1, CEMIP2, CEP112, CEP350, CEP83, CEP95, CERS6, CERT1, CES1, CFAP20DC, CFAP92, CFDP1, CFI, CFLAR, CGN, CGNL1, CHCHD10, CHCHD2, CHCHD3, CHD1, CHD1L, CHD2, CHD6, CHD7, CHD9, CHKA, CHRM3, CHST9, CHSY3, CLASP1, CLCN5, CLDN14, CLEC16A, CLEC1A, CLEC2D, CLEC4G, CLINT1, CLIP1, CLK1, CLK4, CLMN, CLOCK, CLU, CLUH, CLYBL, CMC1, CMSS1, CMTM6, CMTM8, CNKSR3, CNNM2, CNOT1, CNOT12, CNOT2, CNOT4, CNTNAP2, COASY, COBLL1, COG5, COL18A1, COL27A1, COMMD1, COMMD10, COP1, COPG2, COPS9, COXFA4, CPB2, CPEB2, CPEB3, CPEB4, CPED1, CPN1, CPNE8, CPPED1, CPQ, CPS1, CPSF6, CPT1A, CRADD, CREB3L2, CREB3L3, CREBRF, CREG1, CRELD2, CREM, CRLS1, CROT, CRPPA, CRY2, CRYL1, CSNK1A1, CSNK1D, CSNK1G1, CSNK2A1, CSPP1, CSTF3, CTDSPL, CTIF, CTNNA1, CTNNA3, CTNND1, CTSO, CTTNBP2, CUL1, CUL2, CUL3, CUL4A, CUL5, CUX1, CUX2, CWC27, CXCL12, CYLD, CYRIB, DAAM1, DAG1, DAPK1, DAZAP1, DBI, DCAF5, DCAF6, DCAF8, DCBLD1, DCP2, DCTD, DCUN1D1, DDC, DDI2, DDIT4, DDRGK1, DDX10, DDX17, DDX39B, DDX5, DDX51, DECR1, DENND10, DENND11, DENND1A, DENND2A, DENND2B, DENND4A, DENND5B, DENND6A, DENND6B, DEPDC7, DEPTOR, DERA, DGKB, DGKD, DGKZ, DGLUCY, DHCR24, DHTKD1, DHX36, DIAPH1, DIAPH2, DIAPH3, DIO1, DIP2A, DIP2C, DIS3L, DIS3L2, DISP1, DLG1, DLG2, DMAC2, DMD, DMGDH, DMXL1, DNAJC1, DNAJC7, DNHD1, DOCK1, DOCK11, DOCK4, DPF2, DPF3, DPP4, DPY19L1, DPYD, DPYS, DST, DTNB, DVL1, DYM, DYNC2H1, DYNLL2, DYSF, EBPL, ECHDC1, ECHS1, ECI2, ECPAS, EDEM1, EEF1D, EEF1G, EEF2, EEF2K, EEPD1, EFCAB11, EFNA1, EGFL7, EGFR, EGLN1, EHBP1, EHHADH, EIF1, EIF2AK3, EIF2B3, EIF2S2, EIF3A, EIF4A2, EIF4EBP2, EIF4G2, EIF4G3, EIF5, ELAPOR2, ELF1, ELF2, ELK3, ELL2, ELMO1, ELOB, ELOVL6, ELP3, ELP4, EMC2, EMCN, EMID1, EML4, ENTPD4, ENTREP1, EP300, EPAS1, EPB41, EPB41L5, EPC1, EPC2, EPG5, EPHA1, EPHX1, EPHX2, EPM2AIP1, EPN1, EPPK1, EPS8, ERBIN, ERC1, ERG, ERN1, ERP29, ERP44, ESRP2, ETFB, ETHE1, ETNK1, ETNPPL, ETS1, ETV1, ETV6, EVA1B, EVA1C, EVI5, EWSR1, EXOC2, EXOC3L4, EXOC4, EXOC6, EXOC6B, EXT1, EYS, F11, F12, F2, FABP1, FABP3, FADS1, FADS2, FADS6, FAF1, FAHD2A, FAM107B, FAM117B, FAM13A, FAM149A, FAM149B1, FAM168A, FAM193A, FAM228B, FARP1, FARS2, FAT3, FAU, FBP1, FBXL17, FBXL20, FBXL7, FBXO21, FBXO22, FBXO31, FBXO34, FBXW2, FBXW5, FBXW7, FBXW8, FCGRT, FCHO2, FCHSD2, FDFT1, FDPS, FER, FERMT2, FGA, FGB, FGD4, FGF14, FGFR2, FGG, FGGY, FGL1, FHIP1A, FHIT, FIG4, FIGN, FKBP11, FKBP2, FKBP5, FLNB, FLT1, FLT4, FMNL2, FMO1, FMO4, FMO5, FMR1, FNBP1, FNBP4, FNDC3A, FNDC3B, FNIP1, FOCAD, FOXJ3, FOXN2, FOXN3, FOXO1, FOXO3, FOXP1, FOXP2, FOXRED1, FRMD1, FRMD4B, FRS2, FTCD, FTCDNL1, FTH1, FTL, FTO, FUBP1, FUOM, FURIN, FUS, FXR1, FXYD1, G3BP2, G6PC1, GAB1, GABARAPL1, GABPB1, GABRB1, GALK2, GALNS, GALNT2, GAMT, GANAB, GAPDH, GAREM1, GARRE1, GAS2, GATM, GBE1, GBF1, GC, GCFC2, GCGR, GCLC, GCNT2, GDAP2, GFOD1, GGCX, GGH, GGNBP2, GGT5, GHR, GIGYF2, GIT2, GK, GLCCI1, GLDC, GLG1, GLI3, GLIS3, GLO1, GLS2, GLT1D1, GLUD1, GLUL, GLYR1, GNAS, GNG12, GNG5, GOLGA2, GOLGA4, GOLIM4, GOT1, GOT2, GPAM, GPAT3, GPATCH2, GPATCH8, GPBP1, GPBP1L1, GPC3, GPC6, GPD1, GPHN, GPM6A, GPR176, GPR39, GPRASP1, GPX3, GRAMD1C, GRAMD2B, GRB10, GRB14, GRB2, GRIA3, GRID2, GRM1, GSE1, GSK3B, GSR, GSTZ1, GTF2B, GTF2I, GUCD1, GYG2, GYS2, H6PD, HACD2, HACL1, HACL2, HADHA, HADHB, HAL, HAO1, HAO2, HBP1, HDAC1, HEATR3, HECTD1, HECTD4, HELZ, HERC1, HERC3, HERC4, HGF, HGFAC, HIBADH, HINT1, HIPK2, HIVEP2, HLCS, HMBOX1, HMGB1, HMGCL, HMGCR, HMGCS1, HNF4A, HNRNPA2B1, HNRNPA3, HNRNPC, HNRNPH1, HNRNPH3, HNRNPL, HNRNPM, HNRNPR, HOMER1, HOOK1, HOOK3, HPCAL1, HPSE2, HPX, HRG, HS2ST1, HS6ST1, HSD11B1, HSD17B10, HSD17B13, HSD17B2, HSDL2, HSF1, HSP90AB1, HSPA1A, HSPA9, HSPB1, HSPD1, HSPE1, HUWE1, IARS1, IBTK, IDH1, IDO2, IFNAR2, IFNGR1, IFT25, IFT54, IFT88, IGF1R, IGFBP1, IGFBP2, IGFBP4, IGFBP7, IL16, IL1R1, IL1RAPL2, IL34, IL4R, IL6R, IL6ST, ILRUN, IMMP2L, INO80, INPP4B, INSIG1, INSIG2, INSR, INSYN1, INTS6, IQGAP2, IREB2, IRF2, IRF2BP2, IRS1, ISCU, ITCH, ITFG1, ITGA1, ITGA11, ITGA9, ITGB1, ITGB5, ITIH1, ITIH2, ITIH3, ITIH4, ITM2B, ITPR2, ITSN1, IWS1, JADE1, JAK1, JAK2, JARID2, JMJD1C, KALRN, KANK1, KANK2, KANSL1, KANSL1L, KAT2B, KAT6A, KAT6B, KCNK5, KCNN2, KCNT2, KDM1B, KDM2A, KDM4C, KDM6A, KDR, KHK, KIAA0232, KIAA0825, KIAA1191, KIAA1217, KIAA1671, KIF13A, KIF13B, KIF16B, KLB, KLC1, KLF12, KLF15, KLF9, KLHDC10, KLHL13, KLHL2, KLHL21, KLHL3, KLHL31, KLKB1, KMO, KMT2A, KMT2C, KMT2E, KMT5B, KNG1, KPNA1, KRT8, KRTCAP2, KYAT1, KYAT3, KYNU, LACTB2, LAMB3, LAMP1, LAMP2, LANCL2, LAPTM4A, LAPTM4B, LARGE1, LARP1, LARP1B, LARP4, LCAT, LCOR, LDB2, LDHB, LDLR, LDLRAD3, LECT2, LENG9, LEPR, LGMN, LGR4, LHFPL3, LIFR, LIMA1, LIMD1, LIN52, LIN7A, LIPC, LIPG, LMAN1, LMAN2, LMBR1, LNX2, LONP2, LPCAT3, LPGAT1, LPIN2, LRBA, LRCH1, LRCH3, LRG1, LRIG1, LRMDA, LRP1, LRP1B, LRP6, LRRC8D, LRRFIP1, LSM14A, LSMEM2, LTC4S, LTO1, LUC7L, LUC7L3, MACF1, MACROD2, MAEA, MAF, MAGI1, MAGI3, MAMLD1, MAN1A1, MAN1A2, MAN1C1, MAN2A1, MANEA, MAP2K3, MAP2K4, MAP2K5, MAP2K6, MAP3K13, MAP3K2, MAP3K20, MAP3K21, MAP3K5, MAP4, MAP4K4, MAP7, MAPK14, MAPK9, MAPKAP1, MAPRE2, MARCHF3, MARCHF6, MARCHF7, MARCHF8, MARF1, MARK3, MASP1, MAST2, MAST4, MAT1A, MAT2A, MATR3, MB21D2, MBNL1, MBNL2, MBNL3, MCC, MCCC1, MCCC2, MCFD2, MCOLN2, MCPH1, MCTP2, MCU, MDN1, ME3, MED13, MED13L, MED14, MED27, MEF2A, MEF2D, MEIS1, MEIS2, MEST, MET, METAP1D, METTL15, METTL4, MFF, MFSD8, MGA, MGAT4A, MGAT5, MGMT, MGRN1, MGST1, MGST2, MGST3, MIA2, MIA3, MICALL2, MICU1, MICU2, MIER1, MINK1, MIPOL1, MITF, MKLN1, MLEC, MLKL, MLLT10, MLLT6, MLXIPL, MMAA, MMS19, MMUT, MOB3B, MOCOS, MOCS1, MON2, MORC1, MORC4, MORF4L1, MORF4L2, MOXD1, MPC1, MPDZ, MPHOSPH8, MPST, MRC1, MRNIP, MRPS26, MRTFB, MSH3, MSI2, MSMO1, MSRA, MSRB1, MSRB3, MTARC1, MTARC2, MTDH, MTF2, MTM1, MTMR10, MTMR3, MTMR4, MTMR7, MTR, MTSS1, MTUS1, MYADM, MYBPC3, MYCBP2, MYH14, MYH9, MYLK, MYO10, MYO18A, MYO1B, MYO1D, MYO1E, MYO5B, MYORG, N4BP2, N4BP2L1, N4BP2L2, NAALADL2, NAB1, NACA, NADK, NADK2, NAMPT, NARS2, NAV2, NBAS, NBEAL1, NBN, NBR1, NCK1, NCKAP1, NCKAP5, NCOA1, NCOA2, NCOA6, NCOA7, NDFIP1, NDRG2, NDST1, NDUFA11, NDUFA3, NDUFAF2, NDUFB10, NDUFB2, NDUFB3, NDUFC1, NDUFS5, NEBL, NECTIN3, NEDD4L, NEK11, NEK7, NEMP2, NEO1, NEU2, NF1, NFAT5, NFATC3, NFE2L1, NFE2L2, NFIA, NFIB, NFIC, NFX1, NFYC, NGEF, NHERF1, NID1, NIF3L1, NIPBL, NIPSNAP1, NKTR, NLK, NMD3, NME7, NMRK1, NNT, NOL10, NOSTRIN, NOTCH2, NPEPPS, NPFFR2, NPLOC4, NPNT, NPR3, NPTN, NR1H3, NR1H4, NR1I2, NR2C2, NR2F1, NR2F6, NR3C1, NRDC, NRG3, NRIP1, NRL, NRP1, NSD1, NSD3, NSMCE2, NSRP1, NT5C2, NT5C3A, NUCB1, NUCKS1, NUCLEOLIN, NUDT6, NUFIP2, NUGGC, NUMA1, NUMB, NUP214, NUPR1, NVL, NXPE4, OAZ1, OGA, OGDH, OGT, OIT3, OLA1, ONECUT1, ONECUT2, OPHN1, ORC4, ORMDL3, OSBPL1A, OSBPL3, OST4, OTUD4, OTUD5, OXR1, P3H1, P4HA1, P4HB, PABPC1, PACSIN3, PAFAH1B1, PAFAH2, PAH, PAK2, PALM2AKAP2, PALM3, PALS2, PAN3, PAPOLA, PAPSS2, PAQR8, PARD3, PARN, PARVA, PATJ, PAWR, PAX8, PBLD, PCBD1, PCCA, PCDH7, PCDHGA12, PCF11, PCGF5, PCK1, PCM1, PCMTD2, PCNX1, PCNX2, PCSK5, PCSK6, PCSK9, PCYT2, PDCD4, PDE3B, PDE4D, PDE5A, PDE8A, PDE8B, PDGFC, PDIA3, PDIA4, PDIA5, PDLIM5, PDS5A, PDSS2, PEAK1, PEBP1, PEG10, PEG3, PELI1, PEMT, PER1, PER2, PER3, PEX14, PEX5, PEX5L, PFKFB1, PFN1, PGR, PHACTR2, PHACTR4, PHC3, PHF14, PHF20L1, PHF21A, PHF3, PHKB, PHLDB2, PHLPP1, PHTF2, PHYH, PI4K2A, PIAS1, PICALM, PID1, PIGL, PIK3R1, PIP5K1A, PIR, PITPNC1, PJA2, PKD1, PKD1L3, PKHD1, PKN2, PKP4, PLA2G4B, PLCB1, PLCG2, PLCL2, PLD1, PLEC, PLEKHA4, PLEKHA5, PLEKHA6, PLEKHM3, PLG, PLPP3, PLPPR1, PLXNA2, PLXNA4, PLXNB1, PLXND1, PM20D1, PNISR, PNN, PNPLA2, PNPLA3, PNPLA4, PNRC1, POFUT3, POLR2L, POLR3G, PON1, PPA2, PPARA, PPARGC1A, PPDPF, PPFIBP1, PPFIBP2, PPHLN1, PPIA, PPIP5K2, PPM1K, PPP1R10, PPP1R12A, PPP1R12B, PPP1R1A, PPP1R9A, PPP2R2A, PPP2R2B, PPP2R3A, PPP2R5A, PPP2R5E, PPP3CA, PPP4R3A, PPP5C, PPP6R2, PPP6R3, PRDX3, PRDX5, PRKAG2, PRKAR2A, PRKCA, PRKCE, PRKCH, PRKD2, PRKDC, PRKG1, PRKN, PRLR, PRMT3, PROC, PROS1, PROX1, PRP4K, PRPSAP2, PRR14L, PRR16, PRRC2A, PRRC2C, PRRG1, PSAT1, PSD3, PSEN1, PSMB4, PSMD14, PSMD9, PSME1, PSME4, PSPC1, PTBP1, PTBP2, PTBP3, PTCD3, PTEN, PTGR1, PTMA, PTMS, PTPN12, PTPN2, PTPN21, PTPN3, PTPN9, PTPRB, PTPRD, PTPRF, PTPRG, PTPRJ, PTPRK, PTPRM, PUM1, PUM2, PYROXD2, QDPR, QKI, QSER1, QSOX1, QTMAN, R3HCC1L, R3HDM1, R3HDM4, RAB10, RAB17, RAB20, RAB30, RAB3GAP1, RABEP1, RABGAP1, RABGAP1L, RABGEF1, RACK1, RAD23B, RAD50, RAD51B, RAD54L2, RAI14, RALGAPA2, RALGPS1, RALGPS2, RAMP1, RANBP17, RANBP3, RANBP3L, RAP1A, RAPGEF2, RAPGEF5, RAPGEF6, RAPH1, RARB, RARRES2, RASA1, RASAL2, RASGEF1B, RASSF3, RASSF8, RB1CC1, RBBP6, RBFA, RBFOX2, RBKS, RBM12, RBM25, RBM26, RBM39, RBM47, RBM5, RBM6, RBMS1, RBMS3, RBP4, RBPJ, RBPMS, RC3H1, RCAN2, RCL1, RDX, RELN, RERE, RERG, RETSAT, REV1, REV3L, REXO4, RFTN1, RFX3, RFX7, RGL1, RGN, RGS6, RHOBTB1, RHOT1, RICTOR, RIMBP2, RIMS1, RIN2, RIPK1, RNASE4, RND3, RNF10, RNF122, RNF128, RNF13, RNF144A, RNF152, RNF169, RNF181, RNF185, RNF19A, RNF213, RNF216, RNF217, RNF4, RNGTT, RNLS, RNMT, RNPC3, ROBO2, ROCK2, RORA, RPAP2, RPL10, RPL10A, RPL11, RPL13, RPL13A, RPL15, RPL17, RPL18, RPL18A, RPL19, RPL23, RPL23A, RPL24, RPL26, RPL27, RPL27A, RPL28, RPL3, RPL31, RPL32, RPL34, RPL35, RPL36, RPL37, RPL37A, RPL38, RPL4, RPL5, RPL6, RPL7A, RPL8, RPL9, RPLP0, RPLP1, RPN1, RPRD2, RPS11, RPS12, RPS13, RPS14, RPS15, RPS16, RPS17, RPS18, RPS19, RPS2, RPS20, RPS21, RPS23, RPS24, RPS25, RPS26, RPS27, RPS27A, RPS28, RPS29, RPS3A, RPS4X, RPS5, RPS6, RPS6KB1, RPS8, RPSA, RPTOR, RRBP1, RREB1, RRP1, RSF1, RSRC1, RSRC2, RSRP1, RTN4, RUSC2, S100B, SACM1L, SAFB2, SALL1, SAMM50, SAMTOR, SAR1B, SARDH, SASH1, SBF2, SBNO1, SBNO2, SC5D, SCAF11, SCAF8, SCAMP1, SCAPER, SCARB1, SCARB2, SCD, SCD5, SCFD2, SCLY, SCMH1, SCML4, SDC1, SDC2, SDCCAG8, SDF4, SDHA, SDHB, SEC16A, SEC16B, SEC24A, SEC24C, SEC24D, SEC31A, SEC61B, SEC61G, SEC62, SEC63, SECISBP2, SEL1L, SELENOO, SELENOP, SELENOS, SEMA4G, SENP6, SEPHS2, SEPTIN10, SERBP1, SERF2, SERINC5, SERPINA1, SERPINA10, SERPINA11, SERPINA12, SERPINA4, SERPINA5, SERPINC1, SERPIND1, SERPINF1, SERPINF2, SERPING1, SESTD1, SETD2, SETD3, SETD4, SETD5, SETDB1, SF1, SF3B1, SF3B3, SFMBT1, SFMBT2, SGK2, SGMS1, SGSM3, SH2D4A, SH3D19, SH3GLB2, SH3RF1, SH3RF2, SHANK2, SHB, SHFL, SHMT1, SHOC2, SHPRH, SHROOM2, SHROOM3, SIGMAR1, SIK2, SIK3, SIL1, SIPA1L1, SIPA1L3, SKAP2, SKIC3, SKP1, SLC10A7, SLC13A3, SLC15A1, SLC16A10, SLC16A12, SLC16A6, SLC17A1, SLC17A5, SLC20A2, SLC22A1, SLC22A7, SLC23A1, SLC23A2, SLC24A3, SLC25A13, SLC25A21, SLC25A22, SLC25A25, SLC25A26, SLC25A28, SLC25A3, SLC25A37, SLC25A38, SLC25A41, SLC25A6, SLC27A5, SLC2A2, SLC2A4RG, SLC30A10, SLC30A9, SLC33A1, SLC35D1, SLC35D2, SLC37A4, SLC38A10, SLC38A4, SLC38A9, SLC39A11, SLC39A5, SLC39A8, SLC41A2, SLC41A3, SLC49A3, SLC4A4, SLC66A2, SLC6A11, SLC7A2, SLC8A1, SLC9A8, SLC9A9, SLCO2B1, SMAD1, SMAD3, SMARCA2, SMC6, SMCHD1, SMCO4, SMG1, SMG6, SMG7, SMO, SMOC1, SMYD3, SMYD4, SND1, SNRK, SNRNP200, SNRNP48, SNRNP70, SNTB1, SNTB2, SNURF, SNX13, SNX14, SNX24, SNX29, SNX30, SOD1, SOD2, SON, SORBS1, SORBS2, SORD, SORL1, SOS1, SOS2, SOX5, SOX6, SP100, SPAG16, SPAG7, SPAG9, SPATA13, SPATS2L, SPC25, SPEN, SPIDR, SPIN1, SPINK8, SPON2, SPPL3, SPR, SPRED1, SPRED2, SPRING1, SPTAN1, SPTBN1, SRBD1, SRD5A2, SREBF2, SREK1, SRGAP2, SRGAP3, SRPK2, SRRM1, SRRM2, SRSF1, SRSF11, SRSF2, SRSF4, SRSF5, SRSF6, SSBP3, SSH2, SSR3, SSR4, ST3GAL1, ST3GAL3, ST6GAL1, ST7, ST7L, STAB1, STAB2, STAG1, STAG2, STARD13, STARD3NL, STAT2, STAT3, STAU2, STBD1, STIM1, STK25, STK3, STK38L, STK39, STOM, STRN3, STS, STX16, STX18, STX5, STX8, STXBP4, SUCLG1, SUCLG2, SUGCT, SUGP2, SULT1E1, SULT2A1, SUN2, SUPT20H, SUPT3H, SUSD4, SUSD6, SVIL, SWT1, SYBU, SYNE1, SYNE2, SYNJ1, SYVN1, TAF15, TAF1D, TAFA1, TANC1, TANK, TAOK1, TAOK3, TAPT1, TARBP1, TARS1, TASOR, TASOR2, TASP1, TAT, TAX1BP1, TBC1D12, TBC1D14, TBC1D5, TBCCD1, TBL1XR1, TCAIM, TCEAL8, TCF12, TCF20, TCF25, TCF4, TCF7L1, TCF7L2, TDO2, TEAD1, TEC, TEK, TENM1, TENM3, TENT4B, TET2, TEX2, TF, TFDP2, TFG, TFR2, TGFBR2, TGOLN2, THADA, THOC1, THOC2, THRAP3, THRB, THSD7A, TIA1, TIMP3, TJP1, TLE1, TLE4, TLK1, TLK2, TLN2, TM6SF2, TM7SF2, TM9SF2, TMBIM1, TMBIM6, TMC1, TMCC1, TMED2, TMED9, TMEM108, TMEM117, TMEM123, TMEM131, TMEM135, TMEM144, TMEM150C, TMEM184A, TMEM205, TMEM243, TMEM33, TMEM41B, TMEM63A, TMEM87A, TMEM97, TMPRSS6, TMSB4X, TMT1A, TMTC2, TNFSF10, TNIK, TNKS, TNPO1, TNRC6A, TNRC6B, TNS1, TNS2, TNS3, TOB2, TOMM20, TOP1, TOR1AIP1, TP53INP1, TPD52, TPK1, TPP2, TPRG1, TPST1, TPT1, TRA2A, TRA2B, TRAFD1, TRAM1, TRAM2, TRANK1, TRAPPC2L, TRAPPC9, TRIM25, TRIM33, TRIM44, TRIO, TRIP11, TRIP12, TRIQK, TRPM5, TRPM7, TSHZ2, TSKU, TSPAN12, TSPAN3, TSPAN33, TSPAN9, TSPOAP1, TST, TTC13, TTC17, TTC28, TTC3, TTC31, TTC39B, TTC6, TTLL5, TTR, TUBGCP2, TULP3, TULP4, TUT4, TUT7, TXLNG, TXN, TXNDC11, TXNDC17, UACA, UAP1, UBAC2, UBAP1, UBAP2, UBAP2L, UBASH3B, UBB, UBC, UBE2E1, UBE2E3, UBE2F, UBE2H, UBE2K, UBE2R2, UBE2T, UBE2W, UBE3A, UBE3C, UBE3D, UBE4B, UBL3, UBL5, UBR1, UBR2, UBR4, UBR5, UGGT1, UGP2, UGT3A2, ULK1, UMAD1, UNC13C, UNCX, UNK, UPF2, UPP2, URAD, UROC1, USO1, USP10, USP15, USP20, USP25, USP32, USP34, USP38, USP40, USP47, USP6NL, USP7, USP9X, UST, VAMP8, VAV2, VCAM1, VCL, VEZT, VKORC1, VMP1, VPS13A, VPS13B, VPS13C, VPS13D, VPS35L, VPS41, VPS53, VPS8, VTI1A, VTN, VWA3B, VWA8, VWCE, WAC, WASF3, WASL, WBP1L, WDFY2, WDFY3, WDFY4, WDR20, WDR26, WDR43, WDR7, WDR70, WDR89, WIPF2, WRN, WSB1, WWC1, WWOX, WWP1, XBP1, XDH, XKR9, XNDC1N, XPC, XPO4, XRN1, XYLB, YAF2, YAP1, YES1, YPEL2, YTHDC1, YWHAE, ZBTB16, ZBTB20, ZBTB38, ZBTB48, ZC3H11A, ZC3H13, ZC3H7A, ZC3H7B, ZCCHC14, ZCCHC2, ZCCHC24, ZCCHC7, ZDHHC14, ZDHHC17, ZDHHC20, ZDHHC7, ZEB1, ZER1, ZFAND3, ZFAND6, ZFC3H1, ZFHX4, ZFP3, ZFPM2, ZFR, ZFTRAF1, ZFX, ZHX2, ZHX3, ZMYM2, ZMYM5, ZMYND15, ZMYND8, ZNF12, ZNF148, ZNF280D, ZNF300, ZNF385B, ZNF395, ZNF407, ZNF438, ZNF609, ZNF638, ZNF644, ZNF654, ZNF704, ZNRF1, ZNRF2, ZNRF3, ZRANB2, ZRANB3, ZZZ3
Column: 12864_2026_13137_MOESM1_ESM.xlsx-Supplement_Table_S8-Unnamed_0

Paper: PMC13647604 (part 1 of 3)
